Paper: PMC4924690
Source: Rummagene, which extracts columns of genes from supplementary tables. Genes are given as human symbols even where the study used another organism, and not in the table's order.

Column: oncotarget-07-13945.nxml--Potential_PCa_antigen_Biomarkers
Caption: be challenging. We analysed a series of 67 patients' sera for autoantibody response to **1**  Characterization of 41 discovered potential serologic antigen biomarkersDPPA4CEACAM1 Isoform 1NY-ESO-1FGFR2RAFZNF165TKTL1 (Isoform a)MAPK3CAMELLDHCBORIS BOSPANXA1ROPN1Ap53 S392Ap53 L344Pp53 C141Yp53 K328Rp53 S15Ap53 T18ACDK2MAGEA11FESOIP5SSX2AGAGE5MAGEB5EGFRCCDC33CSAG2DDX53CT47.11p53p53 Q136XMAGEB6PBKCAML1COL6A1GAGE1PRKCZp53 S46AMAGEB1
Genes (27): GAGE1, PRKCZ, EGFR, L1CAM, MAPK3, MAGEB1, SPANXA1, ZHX2, CTAG2, ZNF165, CCDC33, CDK2, MAGEA11, ROPN1, MAGEB5, DDX53, FES, LDHC, CT47A11, OIP5, FGFR2, MAGEB6, PBK, COL6A1, GAGE5, CSAG2, DPPA4
